Paper: PMC7982650 (part 40 of 45)
Source: Rummagene, which extracts columns of genes from supplementary tables. Genes are given as human symbols even where the study used another organism, and not in the table's order.

Column: Data_Sheet_2.xlsx-Table_S8-Unnamed_9
Caption: (Ishigaki et al., 2020). The details of the two GWAS data are provided in **Supplementary Table 1**  Click here for additional data file
Genes (2027): A1BG, ABCA7, ABCB4, ABHD12, ABHD8, ABI3, ACAA1, ACER3, ACO2, ACP3, ACP5, ACRBP, ACSF2, ACSL5, ACTB, ACTR2, ACTR3, ACYP2, ADA2, ADAM19, ADAM28, ADAM8, ADAMTSL4, ADAP1, ADAP2, ADCK1, ADCK2, ADCY7, ADGRE2, ADGRE3, ADIPOR1, ADISSP, ADORA2B, ADORA3, ADPGK, ADPRS, AFF3, AFTPH, AGGF1, AGO2, AGPAT1, AGPAT3, AGTPBP1, AHCY, AHR, AIF1, AIG1, AIMP2, AKIP1, AKIRIN2, AKR1A1, AKR1B1, AKR7A2, ALCAM, ALDH16A1, ALDH2, ALDH3B1, ALG2, ALKBH7, ALOX5, ALOX5AP, ALYREF, AMD1, AMPD2, AMPD3, ANAPC15, ANKRD11, ANKRD22, ANKRD44, ANKRD65, ANP32A, ANP32B, ANTXR2, ANXA1, ANXA5, AOAH, AP1B1, AP2A1, AP2S1, AP3B1, AP3D1, APAF1, APBB1IP, APEX1, APH1A, API5, APIP, APLP2, APOBR, APOL4, APPL1, AREG, ARF3, ARF5, ARHGAP18, ARHGAP22, ARHGAP30, ARHGAP31, ARHGAP45, ARHGAP5, ARHGEF2, ARID1A, ARID3A, ARL11, ARL4C, ARL5A, ARL5B, ARL8B, ARMC10, ARPC1B, ARPC2, ARPC3, ARPC4, ARPC5, ARPIN, ARRB2, ARRDC1, ARRDC4, ARSA, ARSB, ASAP1, ASB2, ASCL2, ASCL4, ASPHD2, ATAD2B, ATF1, ATF3, ATF5, ATG101, ATG16L2, ATG3, ATG4B, ATG4C, ATG7, ATIC, ATOSB, ATP1B1, ATP1B3, ATP2B1, ATP2C1, ATP5F1A, ATP5F1E, ATP5MC2, ATP5MC3, ATP5MF, ATP5MG, ATP5MGL, ATP5MJ, ATP5PB, ATP6V0A1, ATP6V0B, ATP6V0D1, ATP6V1A, ATP6V1B2, ATP6V1C1, ATP6V1E2, ATP6V1F, ATP8B4, ATPAF2, ATXN10, AUP1, AURKA, AVPI1, AXL, AZIN1, B3GNT5, BACH1, BAG4, BAIAP2, BASP1, BATF3, BAZ1A, BAZ2B, BCAT1, BCKDK, BCL11A, BCL2A1, BCL3, BCL6, BCL7A, BEND6, BEST1, BHLHE40, BHLHE41, BICD2, BID, BLNK, BLOC1S2, BLOC1S6, BLTP2, BLTP3B, BMF, BMP2K, BNIP2, BNIP3L, BOD1L1, BORCS5, BRCA2, BRD3, BRD4, BRI3, BRI3BP, BRK1, BROX, BTBD1, BTF3, BTF3L4, BTN2A2, BZW2, C11orf24, C19orf38, C1QBP, C1orf162, C1orf54, C3AR1, C4orf33, C5orf15, C6orf62, C9orf72, CACNA2D3, CACNA2D4, CACUL1, CALHM2, CALHM6, CALM2, CAMK1, CAMK1D, CAMLG, CAMSAP1, CAMTA1, CAP1, CAPG, CAPRIN1, CAPZA1, CAPZA2, CARD16, CARD19, CARD9, CASP1, CASS4, CAT, CATSPER1, CBFA2T3, CBL, CBR1, CBX6, CCAR1, CCDC112, CCDC170, CCDC50, CCDC57, CCDC6, CCDC88A, CCL17, CCL22, CCL3L3, CCNB1IP1, CCR1, CCR2, CCR5, CCSAP, CCSER1, CCT6A, CCT8, CCZ1, CD101, CD180, CD1A, CD1B, CD1C, CD1D, CD1E, CD200R1, CD207, CD300A, CD300C, CD300LB, CD300LF, CD302, CD33, CD4, CD44, CD53, CD55, CD58, CD68, CD72, CD74, CD83, CD86, CDC123, CDCP1, CDH17, CDH23, CDK5, CDKN1A, CDKN1B, CDV3, CEACAM4, CEBPA, CEBPB, CEBPD, CEBPG, CELF2, CENPW, CEP152, CEP170, CEP350, CEP85, CEP85L, CERK, CERS6, CFAP119, CFAP68, CFL1, CGAS, CHAF1A, CHCHD10, CHCHD3, CHCHD5, CHCHD7, CHD1, CHD1L, CHD9, CHLSN, CHML, CHMP1B, CHMP4B, CHN2, CHP1, CHPT1, CHRNA6, CHRNE, CHST11, CHST2, CIAO2A, CIDEB, CIITA, CIMAP1B, CKAP2, CKLF, CKS2, CLEC10A, CLEC11A, CLEC12A, CLEC17A, CLEC4A, CLEC4E, CLEC4F, CLEC5A, CLEC7A, CLEC9A, CLN6, CLN8, CLNS1A, CLPX, CLTB, CMPK2, CMTM3, CMTM6, CMTM7, CNDP2, CNIH1, CNN2, CNOT8, CNOT9, CNPY3, CNTRL, COA4, COL8A2, COL9A2, COMMD10, COMMD3, COMMD6, COMMD8, COMMD9, COMT, COP1, COPS3, COQ2, CORO1B, CORO1C, CORO7, COTL1, COX5A, COXFA4L3, CPED1, CPPED1, CPQ, CPSF2, CPSF3, CPSF6, CPVL, CREB5, CREBL2, CREG1, CRIP3, CRK, CRTAP, CRYBG3, CS, CSDE1, CSF1R, CSF2RB, CSF3R, CSGALNACT2, CSK, CSRNP1, CST3, CST6, CSTA, CSTB, CSTF3, CTDNEP1, CTNNBIP1, CTNNBL1, CTNND1, CTNS, CTSB, CTSH, CTSS, CTSZ, CTTNBP2NL, CUL1, CUX1, CX3CR1, CXCL16, CXCL8, CXCR2, CYB5R4, CYBA, CYBC1, CYC1, CYCS, CYLD, CYP2S1, CYRIA, CYRIB, CYSLTR2, CYTH4, DAGLB, DAP3, DAPK1, DAPP1, DAZAP1, DBI, DBNL, DCAF7, DCK, DCLRE1C, DCP2, DCPH1, DCTPP1, DCUN1D1, DCX, DDAH2, DDOST, DDX21, DDX27, DDX49, DECR1, DEGS1, DEK, DELE1, DENND1B, DENND3, DENND4B, DENND6B, DEPDC7, DEPTOR, DERA, DHRS9, DIPK2A, DISC1, DLD, DLGAP3, DNAJB5, DNAJC10, DNAJC15, DNAJC4, DNAJC7, DNM1L, DNMT1, DNTTIP1, DOCK10, DOCK2, DOCK5, DOCK8, DOK1, DOK2, DPEP2, DPH3, DPP3, DPYD, DPYSL2, DR1, DRAM2, DRAP1, DSE, DTNA, DUS1L, DUSP22, DUSP23, DUSP3, DYM, DYNC1LI1, DYRK4, E2F4, EAF2, EBI3, ECHDC1, ECHS1, EDEM1, EDEM2, EEF1B2, EEF1E1, EEF1G, EEIG2, EFHD2, EFR3A, EFTUD2, EGR2, EHBP1L1, EIF2A, EIF2AK4, EIF3A, EIF3E, EIF3F, EIF3H, EIF3K, EIF3L, EIF3M, EIF4A3, EIF4E, EIF4E2, EIF4EBP1, EIF4G3, EIPR1, ELAVL1, ELAVL4, ELMO1, ELOVL1, ELOVL5, ELP5, EMC8, EMILIN2, ENHO, ENO1, ENTPD1, ENTPD6, EP300, EPB41L2, EPB41L3, EPHB3, EPSTI1, ERCC1, ERGIC3, ERMAP, ERP29, ERP44, ESRRA, ETF1, ETFA, ETHE1, ETS2, ETV3, ETV5, ETV6, EVI2A, EVI2B, EVI5, EXOSC4, EXOSC5, EYA3, EZH2, F13A1, FADS1, FAM110A, FAM117B, FAM120A, FAM133B, FAM135A, FAM162A, FAM20C, FAM220A, FAM53C, FAM78A, FAM81A, FAM89B, FANCA, FAR1, FAU, FBP1, FBXO30, FBXO6, FCER1A, FCER1G, FCGR1A, FCGR2A, FCGR2B, FCGRT, FCHO1, FCN1, FDFT1, FERMT3, FES, FGD2, FGD4, FGL2, FGR, FH, FHL3, FHOD1, FIBP, FIGLA, FILIP1L, FKBP15, FKBP5, FLII, FLOT2, FLT3, FLVCR2, FMNL1, FMNL3, FNIP2, FOS, FOSL2, FOXN2, FOXN3, FPR1, FPR3, FRAT2, FRMD4B, FTCDNL1, FTH1, FTL, FUCA2, FUOM, FUT7, FYTTD1, FZD2, G6PC3, GAA, GABARAP, GAK, GALK1, GALNT1, GANC, GAPDH, GAPT, GAS2L3, GAS7, GATM, GBGT1, GBP1, GCA, GDAP2, GDI2, GEM, GGA2, GGCT, GHRL, GIPR, GIT2, GLB1, GLDN, GLIPR1, GLIPR2, GLRX, GLRX3, GLUD1, GLUL, GM2A, GMIP, GNA12, GNA13, GNA15, GNAI2, GNAI3, GNAQ, GNAS, GNB1, GNB2, GNB4, GNG10, GNG5, GNL2, GNL3, GOLIM4, GPAT3, GPAT4, GPATCH11, GPCPD1, GPR132, GPR137B, GPR155, GPR157, GPR160, GPR183, GPR35, GPR55, GPR84, GPRIN3, GPSM3, GPX1, GPX4, GRAMD4, GRB2, GRINA, GRIP1, GRK2, GRK3, GRN, GRPEL1, GRSF1, GSN, GSPT1, GSTM4, GSTP1, GSTZ1, GTF2A2, GTF2B, GTF2E2, GTF2F2, GTSF1, GUSB, GZF1, H2AZ2, H3-3A, HAAO, HACD4, HADHA, HADHB, HAPSTR1, HAUS4, HAVCR2, HBEGF, HCAR2, HCK, HCLS1, HDAC2, HDAC3, HDAC9, HDGF, HDHD2, HDHD5, HDIP1, HEBP1, HERPUD1, HEXA, HEXB, HHEX, HIC1, HIF1A, HIGD2A, HIVEP3, HK2, HLA-DMA, HLA-DMB, HLA-DOA, HLA-DOB, HLA-DPA1, HLA-DPB1, HLA-DQA1, HLA-DQA2, HLA-DQB1, HLA-DQB2, HLA-DRA, HLA-DRB1, HLA-DRB5, HLX, HMBS, HMGA1, HMGN1, HMOX1, HNMT, HNRNPAB, HNRNPD, HOOK3, HOXA9, HPGDS, HPS1, HPS3, HPS5, HRH2, HSCB, HSD17B12, HSPA4, HSPA6, HSPBAP1, HSPD1, HSPH1, HTR7, HVCN1, IAH1, ICAM1, ICOSLG, IDH2, IDH3A, IDO1, IDO2, IER3, IER5, IFI30, IFNGR1, IFNGR2, IFT20, IGFLR1, IGSF10, IGSF6, IKBIP, IL10RA, IL15, IL17RA, IL18, IL18BP, IL1B, IL1R2, IL1RN, IL36R, IL4I1, IL6R, IMMT, IMP4, IMPA2, IMPACT, IMPDH1, IMPDH2, INAFM2, INIP, INPP5D, INPP5F, INPP5J, INPPL1, INSIG1, IPO7, IRAG2, IRAK3, IRF2BP2, IRF4, IRF5, IRF7, IRF8, ISOC2, ITGA4, ITGAM, ITGAX, ITGB2, ITPK1, ITPR1, ITPR2, ITPRIPL2, ITSN2, IVD, JAK2, JAML, JARID2, JAZF1, JDP2, JMJD1C, JPT1, KBTBD8, KCNAB2, KCNC3, KCNK13, KCNK6, KCNMB1, KCNN4, KCNQ1, KCTD12, KCTD20, KCTD5, KCTD6, KDM2B, KDM6B, KDM7A, KGD4, KHDRBS1, KIAA0513, KIAA0930, KIAA1143, KIF16B, KIF22, KLF4, KLHDC3, KLHL22, KLHL5, KLHL6, KMO, KMT2C, KPNA2, KPNA3, KPNB1, KYNU, LACTB, LACTB2, LAIR1, LAMP3, LAMTOR1, LAMTOR2, LAP3, LAPTM5, LARP4B, LAT2, LCP1, LCP2, LDLRAD4, LFNG, LGALS1, LGALS2, LGALS3, LGALS9, LILRA1, LILRA2, LILRA5, LILRB1, LILRB2, LILRB3, LILRB4, LIMD2, LIMK1, LIMS1, LITAF, LMBR1L, LMNB1, LMO2, LPAR5, LPCAT2, LPGAT1, LPXN, LRCH4, LRMDA, LRP1, LRR1, LRRC25, LRRC59, LRRC8C, LRRFIP1, LRRK1, LRRK2, LSM10, LSM12, LSM4, LSM5, LSM6, LSP1, LST1, LTA4H, LTAP1, LTBR, LTC4S, LTV1, LY75, LY86, LY96, LYL1, LYN, LYPLA1, LYRM4, LYRM7, LYSMD2, LYST, LYZ, M6PR, MACROH2A1, MACROH2A2, MAD2L2, MAFG, MAGEF1, MALT1, MAML3, MAN2B1, MANBA, MAP2K1, MAP2K2, MAP2K3, MAP3K1, MAP3K13, MAP3K14, MAP3K2, MAP3K8, MAP4K1, MAP7D1, MAPKAP1, MAPKAPK3, MAPRE1, MAT2A, MBOAT7, MBP, MCL1, MCM5, MCMBP, MCOLN2, MCRS1, MCUR1, MED11, MED28, MED8, MEF2A, MEF2C, MEIKIN, METRNL, MEX3B, MFSD1, MFSD12, MFSD2A, MGAT1, MGAT4A, MICAL1, MIDEAS, MIER2, MIF4GD, MILR1, MIS18BP1, MLEC, MLF2, MLX, MLXIP, MMADHC, MNDA, MNMIP1, MOB1A, MOB1B, MOB3B, MOCOS, MPEG1, MPST, MPV17, MPV17L2, MRC1, MRM2, MRPL11, MRPL12, MRPL13, MRPL15, MRPL18, MRPL21, MRPL23, MRPL3, MRPL4, MRPL55, MRPL58, MRPS15, MRPS23, MRPS28, MRPS33, MRPS34, MRPS35, MRTFA, MS4A4A, MS4A4E, MS4A6A, MS4A7, MSLN, MSR1, MSRA, MSRB1, MSRB2, MTCH2, MTCL2, MTDH, MTFMT, MTHFD1L, MTHFD2, MTHFR, MTIF2, MTMR14, MTPN, MX1, MX2, MXD1, MYCBP, MYCL, MYD88, MYL11, MYO1E, MYO1F, MYO9B, MYOF, MYPOP, MZT1, N4BP2, N4BP2L1, NAA25, NAA50, NAAA, NAB2, NABP1, NACA, NADK, NADSYN1, NAF1, NAGA, NAGK, NAGPA, NAIP, NAMPT, NANS, NAP1L1, NAPRT, NAPSA, NARS1, NAT1, NAV1, NBPF14, NCF1, NCF2, NCF4, NCKAP1L, NCKAP5L, NCOA4, NCOR2, NDRG2, NDUFA10, NDUFB5, NDUFS2, NDUFS7, NDUFS8, NDUFV3, NEGR1, NEK3, NEK6, NET1, NF1, NFAM1, NFATC2, NFE2L2, NFKB1, NFKBID, NFKBIE, NFKBIZ, NFYC, NGLY1, NHLRC3, NIBAN1, NICOL1, NIN, NINJ2, NIPA2, NIPSNAP2, NIPSNAP3A, NIPSNAP3B, NLRC4, NLRP12, NLRP3, NME2, NMI, NMT1, NOA1, NOAZFP, NOD2, NOLC1, NOP16, NOPCHAP1, NOTCH2, NPC2, NPM3, NQO2, NR1H2, NR4A1, NR4A2, NR4A3, NRBF2, NREP, NRIP1, NRROS, NSA2, NSF, NSMAF, NSUN6, NTMT1, NUBP1, NUBPL, NUDT1, NUDT16, NUDT19, NUDT22, NUDT3, NUFIP2, NUMB, NUP214, NUP42, NUP62, NUP93, NXF1, NXT1, OAS1, OAZ1, OAZ2, OGFOD3, OGFR, OGFRL1, OLA1, OLR1, OPA3, OPN3, OPRL1, ORAI2, ORAI3, OS9, OSBPL11, OSBPL8, OSCAR, OSGEP, OSM, OSTC, OTUD1, OTULIN, OTULINL, OXA1L, P2RX7, P2RY12, P2RY13, P2RY14, P2RY6, P3H2, PABPC1, PABPC3, PABPC4, PACC1, PACSIN2, PADI2, PAFAH1B3, PAK1, PAK2, PALD1, PALLD, PANK2, PAOX, PAPOLA, PAPSS2, PAQR8, PARL, PARM1, PARP4, PARVB, PARVG, PBX2, PBX3, PCBD1, PCBP1, PCGF5, PCK2, PCNX2, PCYOX1L, PDCL3, PDE4A, PDXK, PEA15, PEPD, PER1, PFDN2, PFKL, PFN1, PGD, PGLS, PGM2, PGP, PHACTR1, PHB2, PHETA1, PHF19, PHKG2, PHLDA2, PHLDB3, PI4KB, PIAS1, PICALM, PID1, PIK3R5, PIK3R6, PILRA, PIP4P1, PIP4P2, PITPNA, PKIB, PKM, PLA2G4A, PLAA, PLAC8, PLAGL1, PLAU, PLAUR, PLB1, PLBD1, PLBD2, PLCB2, PLD4, PLEK, PLEK2, PLEKHA2, PLEKHB2, PLEKHO1, PLGRKT, PLIN3, PLSCR1, PLXDC2, PLXNB2, PLXNC1, PMAIP1, PNO1, PNPLA6, PNPLA8, POLB, POLD4, POLR1D, POLR2E, POLR3H, POMC, PON2, POU2F2, PPA1, PPA2, PPARD, PPARGC1B, PPHLN1, PPIF, PPIH, PPIL3, PPIP5K2, PPM1G, PPM1J, PPM1M, PPP1CB, PPP1R14A, PPP1R14B, PPP1R16A, PPP2CA, PPP4R3A, PPT1, PPTC7, PRAG1, PRAM1, PRC1, PRCP, PRDX3, PRELID1, PRELID3B, PREX1, PRKACA, PRKAG1, PRKAR2B, PRKCA, PRKCB, PRKCD, PRKDC, PRMT8, PRMT9, PRPF19, PRPF40A, PRR11, PSAP, PSEN1, PSMB10, PSMD14, PSMD3, PSMD7, PSME3IP1, PSMF1, PSMG2, PSTPIP2, PTAFR, PTBP3, PTDSS1, PTEN, PTGDR2, PTGES2, PTGIR, PTGS1, PTGS2, PTP4A1, PTP4A2, PTPMT1, PTPN1, PTPN18, PTPN2, PTPN6, PTPRE, PTPRO, PTRHD1, PTTG1IP, PUSL1, PXDC1, PXK, PYCARD, PYM1, QKI, QPCT, QPRT, R3HDM1, R3HDM4, RAB10, RAB11FIP1, RAB11FIP4, RAB20, RAB22A, RAB31, RAB32, RAB34, RAB39A, RAB3A, RAB4A, RAB4B, RAB5A, RAB5C, RAB5IF, RAB7A, RAB8A, RABL6, RAC1, RACK1, RAD23B, RAE1, RALA, RALY, RANBP2, RAP1A, RAP1GDS1, RAP2A, RAP2B, RAPGEF1, RARA, RASA4, RASGEF1B, RASGRF1, RASGRP4, RASSF2, RASSF3, RASSF4, RB1, RBM47, RBPJ, RCC2, RCOR1, REC8, REEP4, REL, RELB, RELT, REPIN1, REV3L, RFC2, RFT1, RFX5, RGS1, RGS10, RGS12, RGS18, RGS19, RGS2, RHOG, RHOQ, RILP, RILPL2, RIN3, RIPK2, RNASE6, RNASEH2B, RNASET2, RNF13, RNF130, RNF135, RNF138, RNF144B, RNF149, RNF166, RNF168, RNF19B, RNF2, RNF24, RNF4, RNF41, RNFT1, RNH1, RNPEP, RNPEPL1, ROBO3, ROCK1, ROGDI, RPE, RPGRIP1, RPL11, RPL15, RPL18, RPL18A, RPL19, RPL22, RPL23, RPL26, RPL27, RPL28, RPL29, RPL35, RPL37, RPL37A, RPL4, RPL5, RPL6, RPL7A, RPL8, RPLP0, RPN2, RPS10, RPS11, RPS13, RPS14, RPS15, RPS16, RPS17, RPS19, RPS2, RPS23, RPS24, RPS3A, RPS5, RPS6KA1, RPS6KA4, RPS6KB2, RPS7, RPS8, RPS9, RRM2B, RRS1, RSL1D1, RTCB, RTF2, RTN1, RTN4, RTN4IP1, RTRAF, RUFY3, RUFY4, RUNX1, RUNX2, RUNX3, RYBP, RYR1, S100A10, S100A11, S100A4, S100A6, S100B, S100Z, SAC3D1, SAMD9L, SAMHD1, SAP25, SCAMP2, SCIMP, SCLT1, SCN4B, SCNM1, SCPEP1, SCRN1, SCYL2, SDCCAG8, SDS, SDSL, SEC11A, SEC13, SEC23B, SECTM1, SEMA4A, SENP3, SERP1, SERPINB1, SERPINB8, SERPINB9, SERPINF1, SERPINF2, SERTAD2, SESN3, SET, SETD9, SEZ6L, SF3A1, SF3B4, SFT2D1, SFT2D2, SFTPD, SGK1, SGK3, SGTA, SH2B2, SH2B3, SH3BGRL3, SH3BP1, SH3BP2, SH3TC1, SHCBP1, SHKBP1, SHTN1, SIGLEC10, SIGLEC14, SIGLEC5, SIGLEC7, SIGLEC9, SIL1, SINHCAF, SIPA1, SIRAL2, SIRPA, SIRPB2, SIRT1, SKA2, SKAP2, SKIC8, SKIL, SLAMF8, SLAMF9, SLC12A6, SLC12A9, SLC15A3, SLC16A3, SLC18B1, SLC19A1, SLC1A4, SLC1A5, SLC25A19, SLC25A3, SLC25A33, SLC25A39, SLC25A40, SLC29A3, SLC2A6, SLC30A1, SLC31A1, SLC31A2, SLC35A4, SLC35E1, SLC37A2, SLC39A10, SLC39A3, SLC41A2, SLC43A2, SLC46A2, SLC46A3, SLC49A4, SLC4A3, SLC4A7, SLC66A3, SLC71A2, SLC7A7, SLC8A1, SLC8B1, SLX1A, SMAP2, SMARCC1, SMCO4, SMCR8, SMDT1, SMIM14, SMIM20, SMIM26, SMIM29, SMOX, SNAI3, SNAP23, SNAP29, SNAPC2, SNCA, SND1, SNF8, SNN, SNRNP25, SNRPA, SNX10, SNX17, SNX18, SNX2, SNX20, SNX27, SNX29, SNX3, SNX30, SNX4, SNX5, SNX8, SORL1, SORT1, SPAG9, SPATA20, SPATS2L, SPDYA, SPECC1, SPEN, SPG21, SPI1, SPIB, SPINT1, SPINT2, SPN, SPNS1, SPNS3, SPOP, SPOPL, SPTLC2, SQOR, SRA1, SRD5A1, SRD5A3, SRFBP1, SRGAP2B, SRGAP2C, SRGAP3, SRGN, SRM, SRP72, SRSF6, SRSF9, SSR1, SSR3, ST14, ST18, ST3GAL4, ST3GAL6, ST8SIA4, STAC3, STARD7, STAT5A, STAT6, STK17B, STK32C, STK38L, STMP1, STON2, STX10, STX11, STX12, STX3, STX6, STX7, STXBP2, STYXL1, SUCLG1, SULF2, SUMO3, SUPT4H1, SURF1, SUSD3, SUSD6, SVBP, SYK, SYNCRIP, SYNGR2, SYT2, TAB2, TACC3, TADA3, TAF10, TALDO1, TAMALIN, TANGO2, TAOK3, TARS1, TATDN1, TATDN3, TAX1BP3, TBC1D1, TBC1D12, TBC1D22A, TBC1D5, TBC1D7, TBC1D9, TBL2, TBXAS1, TCAIM, TCHH, TCIRG1, TCOF1, TCTN3, TENM4, TENT2, TENT5A, TEPSIN, TES, TET2, TFAM, TFDP1, TFEB, TFEC, TFPT, TGFB1, TGFBI, TGFBR1, THEMIS2, THG1L, THOC6, THOC7, TIAM1, TICAM1, TIFAB, TIGAR, TIGD3, TIMCC, TIMM10, TIMM13, TIMM17A, TIMMDC1, TIPARP, TIPE2, TK2, TKT, TLE3, TLN1, TLR1, TLR10, TLR2, TLR5, TLR6, TM6SF1, TM9SF2, TMED3, TMED7, TMEM102, TMEM106A, TMEM107, TMEM109, TMEM121B, TMEM123, TMEM126A, TMEM131, TMEM144, TMEM14C, TMEM150A, TMEM154, TMEM156, TMEM165, TMEM167A, TMEM170B, TMEM218, TMEM236, TMEM273, TMEM33, TMEM39B, TMEM51, TMEM52B, TMEM69, TMEM70, TMEM86A, TMEM8B, TMEM9B, TMSB10, TMX1, TNFAIP2, TNFRSF1B, TNFSF12, TNFSF13B, TNFSF15, TNFSF9, TNKS2, TNNI2, TOB2, TOLLIP, TOMM22, TOMM34, TOMM40, TOP1MT, TOR2A, TOR3A, TP53, TPI1, TPK1, TPM3, TPMT, TPP1, TPP2, TPRKB, TPT1, TRABD, TRAF7, TRAPPC11, TRAPPC3, TRAPPC8, TREM1, TREM2, TRERF1, TRH, TRIB1, TRIM36, TRIM38, TRIM44, TRIP10, TRIP12, TRIT1, TRMT1, TRPC6, TRPM2, TRPS1, TRPV2, TSC22D2, TSEN34, TSGA10IP, TSPAN33, TSPOAP1, TSPYL5, TST, TTC7A, TTYH2, TUBA1A, TUBA1B, TUBA1C, TUBGCP2, TUFM, TVP23A, TWF2, TWSG1, TXN2, TXNL1, TXNL4A, TYK2, TYMP, TYROBP, U2AF1L4, UBA52, UBAC1, UBE2D1, UBE2E1, UBE2E2, UBE2F, UBE2K, UBE2L3, UBE2M, UBE2Q2, UBE2R2, UBE2W, UBL3, UBL7, UCHL3, UCK2, UCP2, UNC119, UNC5B, UNC93B1, UPK3A, UQCRC1, UQCRC2, UQCRFS1, USF2, USP10, USP3, USP32, USP4, UTF1, UTP18, UTP6, UVRAG, VAMP8, VARS1, VASH1, VASP, VAV1, VDAC1, VDR, VEGFA, VENTX, VIM, VMO1, VMP1, VNN1, VOPP1, VPS13C, VPS29, VPS35, VRK2, VSIR, WAPL, WARS1, WDFY2, WDFY4, WDR41, WDR77, WNT5A, XPO1, XRN2, YBX1, YDJC, YIF1A, YIF1B, YPEL5, YWHAG, YWHAH, YY1, ZBTB18, ZBTB7B, ZC3H15, ZCRB1, ZDHHC12, ZDHHC7, ZEB2, ZFAND5, ZFHX3, ZGLP1, ZMIZ1, ZMIZ2, ZMYND15, ZNF106, ZNF124, ZNF217, ZNF267, ZNF277, ZNF296, ZNF331, ZNF385A, ZNF451, ZNF467, ZNF503, ZNF511, ZNF516, ZNF524, ZNF580, ZNF581, ZNF641, ZNF652, ZNF672, ZNF689, ZNF710, ZNF789, ZNF791, ZNF804A, ZNF846, ZNG1A, ZNG1B, ZPR1, ZSWIM7, ZYX
